Paper: PMC13730903
Source: Rummagene, which extracts columns of genes from supplementary tables. Genes are given as human symbols even where the study used another organism, and not in the table's order.

Column: DataSheet3.csv--id_exposure
Genes (1637): PCYOX1L GZMA PAOX STK3 SAE1 YWHAG PPOX CPT1A GFM2 CD84 EIF2AK2 C2 ULK4 FCGR3A CXCR2 NFKB1 NLGN2 CRY2 ITGB5 SYK FPGS ADHFE1 VIM KCNH3 NR3C1 HTR3A TLR9 KLRB1 LIPH CD22 AMD1 RAMP3 SERPINB1 MATK OBSCN COL10A1 ZP3 PSEN2 WNT7A F5 TLR5 CETP FLT1 UTS2 EIF2AK1 CD320 PTPN12 ALDH1A1 ODC1 PRSS3 SGSH ITM2B SPINK2 ITGB7 IL2RA GPR55 SLC22A1 MDM2 SHISA2 ANGPT1 ANGPT2 GSTK1 DKK3 SCGB3A1 SENP6 QDPR NUCB2 CSNK1G2 IDO1 PIGK BLK IL4 LRRN1 FARS2 FKBP11 PCSK1N CAMK1D RLN2 PLIN2 EMILIN2 FOLR2 MGST3 KIR3DL1 MINK1 PRKG2 GZMH SFRP2 MAPK3 MAPK13 OAS1 BRPF3 HSPA1B KAT2B VASH1 SLC6A9 NFKBIA CCDC3 MFGE8 P2RX7 PHOSPHO1 GAS6 C1QA CTSZ CD8B AGER ABCC1 GPM6A ABCB1 CELSR1 MIF KLHL21 SLC5A11 FMO5 KIR2DL4 TPMT PTPRJ NQO2 PIK3IP1 MAPKAPK2 CCRL2 SERPINE2 PROK2 ENPP2 GSTM4 HCK RNASET2 ITGAV CLEC11A ABHD12 CREG1 PKD2 EPHB3 ULK1 CELA1 SEMA3C SLC6A12 PPARG MAP4K5 TOP1MT CD79B MLKL SERPINB2 XCL2 KDM1B CAMKK2 ACVR1 TEX101 RIPK1 CD7 CYP2E1 PLA2G4B UGT2B11 BTN3A1 PTPN2 MCL1 IL18RAP KEL GPX7 FBLN5 RIOK2 ADAM23 CDKL1 WEE1 CYP2D6 CTSC UTS2B RNPEP OXER1 BTN3A2 IFNGR1 SULT2B1 ITGA2 KISS1R ALOX5 MAP2K3 CAMK2D CYB5R3 HTRA1 CXCR6 SLC1A3 CD96 CDH2 EDAR DSTYK DERL1 CTSE IK CHSY1 RNASE6 SERPING1 SRD5A3 CALM3 LAG3 SLCO4C1 CD48 TM2D1 ECE1 BIRC2 PTPRN SPARC FST GYPB NAMPT CA8 DNASE1L3 LEPR GREM2 CD300LB CYP4F22 SLC22A17 GFPT1 NOD1 CDC25B ADAM10 ULK3 SMPDL3A CFD CLSTN1 PLBD1 C3 PDGFRB SCGB1C1 RIPK4 STK32C BTN3A3 CPAMD8 SMAD3 SMN2 IMPA1 IL2RB PTK2B DNPEP EPHB6 PLXNC1 BST1 PRSS22 CHST11 PLEK PTPRB ICAM2 GSTA4 ACACB FCER2 CA1 DDR1 ERBB2 KCNH2 PDE4B STK33 GPR141 RPN1 LRPAP1 S100A8 LGALS9 PDE4D PTGES NUAK1 CD274 LY75 CDK5R1 REV3L SERPINB10 IL32 S100A9 CD47 RXFP2 KCNN4 MC1R SUMF1 TUBB2A SENP7 CDK13 PKN3 SRPK1 NR1D2 BTLA GRK4 PIP5K1C GNPTG HEBP1 LNPEP LPAR1 BSG LINGO2 GSTM1 SRGN APP GALNT1 LILRB2 EGLN1 VAMP8 MAP3K1 SLC6A6 ALPL FCRL3 COL6A2 ENPP3 IRAK3 CD3D CRTAP CXCL16 ABCG1 VKORC1L1 TEC TNFRSF10C CD248 SLC18A1 PINK1 TMEM9B GNLY ALDH2 P2RY10 PDIA6 TGFB3 GPR35 KHK APOBEC3G SLC27A1 INSL3 PDE8A EPHB2 RGS12 NELL2 MAP3K5 MAPKAPK3 HLA-A MASTL CEACAM6 TRPM2 CCND3 CASP3 PSMB9 MUC4 LPAR3 FFAR2 CA6 PAK2 PXDN UGGT1 ITGA1 ADK KIR3DL2 TNFAIP2 TNFRSF10B WFIKKN1 CPT1B ESR2 PARP1 VIPR1 ALOX15B SELL POLB ADAMTS17 ABCG2 LAMC1 RNASE3 TLK1 DHRS3 PIK3R1 CD4 TNFRSF1B AOC2 PRG4 TFF3 COL18A1 RIPK3 HDGF ATG4C CR1 STK24 SLC22A5 SMPD1 CAMK1 PAK1 ABCA13 LEFTY1 TXNRD1 EPHB4 VSIG2 PROC LGALS3BP TNFRSF13C SGK3 FSTL1 PDE1B KDM4C MAPK8 COL24A1 CD200R1 MANF TMEM123 PLTP ALDH7A1 CD302 EPAS1 SULT1B1 QSOX2 MAP3K2 MME TYK2 ME1 CLCN3 CPM CNR1 ALDH8A1 TIMP2 SGK1 PIK3C2A ABCC3 IGFBP4 GGH SCN9A BMP2K COMT FFAR4 TMED9 IL10RB PSEN1 F13A1 CD79A C3AR1 DUSP3 TAPBPL LIMK2 MSLN KL MKNK2 HDC SLC1A7 XYLT1 TBXA2R PTH2R DPEP3 RORC PPT1 DHRS12 MMEL1 SLC40A1 VSTM1 PSAP HSD17B7 ITGAD FKBP1A GRIK4 ANKK1 SIRPB1 EGF PPID TSPEAR CD33 MGLL COL6A1 MAP3K8 IRAK2 BCAT1 IGFBP3 TPP1 EPHB1 CACNA2D3 CHI3L1 MATN2 SIGLEC11 GGCX LGR4 FN1 MMP25 HLCS FCGR2A SLC12A6 IGFBP7 ST14 RYR1 NMT1 SCNN1A MUC1 HLA-DOB FLT4 FYN MMP24 GRIK3 KLHL20 NUAK2 MMP15 STK38 VWF LPAR2 TPO SDC2 ALOX5AP TUBA1A TM4SF1 ORM2 NENF ACP2 TRPV2 ALOX12 CSF2RB CDK10 RAMP1 LILRB5 STAT6 PODN SLC6A8 CDKN1A FGFBP2 S1PR3 PLAUR KLRC1 RXRA HSPH1 FKBP9 GPR162 IFNG CD226 TGM3 KCNB1 RHD BAMBI RPS6KB2 ANXA1 ITGA4 JAK2 C1RL ALDH3B1 IL1R2 TNXB CTSH HNMT LGR6 PRRT3 BMP6 SLAMF1 STIM2 VDR CHIT1 GALNT2 BLM OVGP1 APOBEC3A NCSTN DAGLB ITGAX HSPA5 PDE5A CA4 HDAC7 PTGER2 EPDR1 SLC22A16 TRPM4 CD1E THBS3 DAPK2 NCOA3 ATP7B PPIE GFM1 CAT STK32B SLPI OLFM4 TRIB3 TNFRSF11A CD58 CALR ADAMTS5 COL9A2 PGLYRP1 AKT1 TLN1 F2RL1 KLHL36 MCOLN1 GBA2 TEK NMB ANPEP PIM3 CXCL5 CCR6 SLC2A5 DHRS9 ITGA5 LGALS8 FOLR3 ATRAID PCSK6 ITIH2 MAN2B1 NPTX2 CD247 SEMA3A TRPM6 MGAM LILRA1 PIK3CA AOC1 POMC SNAP23 ITIH4 PTP4A1 KCNK6 APH1B CD63 AZIN1 PRKCE C1QC MMP8 C6orf120 CCR5 DHFR CNTNAP3 RECQL LCN2 CD6 F2RL3 CTSW PDE4A ACTN4 HLA-DRB5 STYK1 EGLN2 GSTZ1 CDC42BPB NR2F6 TUBB1 HLA-C LRP1 CCR3 KCNK13 TUFT1 IMPA2 DNAJB11 PLAA SQLE SPINT2 ITLN1 P2RY14 PLOD1 ITGAM CD83 LMNA FCN1 B4GALT1 LYG1 ZAP70 SLC7A7 HAGH COL17A1 CST3 HPSE ASIP MMP17 SLC12A1 KCNQ5 LTBP1 PDE2A PLD1 F11R FKBP15 TSPO PTK7 LACTB METAP2 CELSR3 FMO4 PLCG2 KCNA3 LAIR1 CD38 HKDC1 GGPS1 AXIN2 CYP2S1 CDK12 IGF1R PIM1 GPR68 CD300A ANG ADRA2A LILRA5 MTAP NCR3 MPZL3 COL13A1 LPL ANTXR2 PTGER4 RASGRP3 GSTM5 APEX1 PRF1 RBBP9 LSS TNFRSF4 PTAFR TNFRSF9 MADCAM1 GPX3 TPCN2 RNASE1 EPOR ABCA2 STAT3 ACP6 CD55 AMY2B VEGFA SERPINE1 ITK XBP1 FPR2 LMTK2 PRKG1 SAMD1 BCL2 IGSF11 SLC7A8 MYLK4 HSP90AA1 ADORA2B P4HTM TG EDEM2 SNAP29 LMTK3 ABCA7 CD37 SIRPG PF4 CD74 RPS6KA1 MARK4 C4BPA STK38L ABCB4 TGFBR2 GLB1 SEMG1 NRP1 FGFR2 LTA4H PLSCR1 MBNL1 PIM2 FCRL5 PRKD3 NKTR MRC2 TFPI PTGFRN CD1A TXN IL18BP AKT2 CD40 GSTO1 LYZ TXK SULT1A2 C1QB CPA5 PDCD1LG2 GYPC PIGT CTLA4 DCK CAPN1 LY86 TGM1 SLC47A1 IL10RA SELP PDGFD SLC12A3 LTBP2 ANXA2 SCP2 KLHL27 PARM1 NRG1 CCR1 LRRK1 CXCL6 TNKS GAA ST3GAL2 SLC12A7 LTBP4 NTSR1 CEACAM3 COCH LAMP3 S100A12 DHRS13 TGFBI LILRA6 CBLN3 CEACAM1 ASGR1 PKN1 BMP2 PRKCZ ABCC5 CLEC3B ILK PDGFB CPA3 F12 MGST2 TFRC PON2 STK11 TNFSF12 ADAM8 SRC GGT5 BRSK1 SPP1 ABCC4 BST2 AQP1 CORIN LTBP3 CD244 LILRB4 TNFRSF18 CXCR4 CDC7 NR2C2 TRAP1 RNASE2 AZU1 UPK3A SLC44A1 HRH4 SERPINB9 PLA2G4A CHST7 HLA-DRB1 HLA-DPB1 LOXL2 DHRS1 LRRN3 S100B CRISP3 HDAC1 PI16 TNFAIP6 MCOLN2 CRTAM LMCD1 AMPD3 PDK1 IL15 GABBR1 GPX4 PTPRC KSR1 P2RX4 GRN CD300LF THBS1 VMO1 SCN5A VAMP1 GSTM2 MKNK1 LTA MBTPS1 IL1B SIRT1 ADAMTS1 LPAR6 IL17RA ST3GAL4 TGFBR3 TF SPON2 SLC6A4 IFNGR2 GPR65 PROS1 PF4V1 NEK1 OCLN CD164 IL17RC HDAC4 PTPN7 SERPINF1 STAT5B IFIT1 KBTBD11 TXNRD2 FCER1A CACNA1E PLD2 TNFRSF13B GYPE NMUR1 RTN4 CD300E SLC29A1 EPHA4 CASP9 KCNK17 TPBG HSD17B11 BACE1 PDE9A CXCR5 ARNT ACKR2 VAMP2 GPER1 CYP4F12 CR2 MAP4K1 SOAT1 LDHB TNFSF8 FSTL4 MPL POGLUT1 CDK19 IL4R PPIL3 IL17RB CTSF CD72 DAPK1 TNFRSF8 DPEP2 NOTCH1 LILRA4 TNFRSF25 FDFT1 SRPK2 DRD4 KLHL35 FOS NT5E SEMA4D ADAM17 SPINT1 MRGPRE GNAS RPS6KA2 CSNK1E ATG4B CTSA KEAP1 MAP3K11 PRSS33 ARSA GALNS PTPN13 CDA NUP62 ATP1B1 LIMK1 SERPINB8 NDFIP1 PLGLB1 CYP27A1 ITGAL IL18R1 TNFRSF10D KLF5 FZD3 TRPM7 CRISP2 EEF2 THRA VCAN SIDT2 PARP2 PEPD LATS2 LAMA2 F2R NR1H3 GZMM PSMB10 MSR1 LAIR2 SLC22A4 ITGA3 PI3 CD68 KCNMA1 PCSK5 PARP4 CYP2U1 CYB5D2 PRKCQ CD300LD CTSD DEFA4 OPRL1 CYP21A2 C1QTNF6 SERPINB6 SIGMAR1 SLC5A6 AKR1C3 JAG1 P2RX1 ADRB2 FGFR4 PRKCSH ATP1B3 DGAT1 TNK2 KLHL7 FCRLA FGFRL1 ADAMTSL4 AOAH SPOCK2 GSR GP1BA THNSL2 CLEC4C CTBS GALC NRXN1 ELANE TDP1 CSF1 IL2RG DPYD KLHL18 MLYCD C4BPB EXTL2 SBK1 LMTK1 CCR8 GABRD PRKCH CASP1 NEGR1 RSPO4 HPD SNCA IFNAR2 IL16 CYP4V2 CALM1 FER KIR2DL1 ATP2A3 CPXM1 STX1A OPN1SW FCGR2B LGMN CD81 CES4A ITPR3 ITGA7 GZMB PZP IVNS1ABP SLC29A3 TNIK TLR6 KIR2DS4 GSTP1 SLAMF8 OLFML2B PHKG1 TOR2A NOTCH4 KCNJ2 PPIL1 ITGB2 LRRC4 LTBR ABAT IMPDH1 LIG1 MMRN1 GPR19 NOD2 TGFA FKBP8 VIT HAPLN3 PRKAB1 BMPR2 OSM HCAR3 CD93 CTSS PTGS1 KYNU CD9 C5 FCAR GSK3B EMID1 IL21R EPHA1 TUBA4A CD59 FURIN ADAM12 CLK4 DRAXIN FAS IFITM1 CD86 MVD TNFSF14 TUBB ALOX15 DCPS TPSAB1 CPT2 BRD3 LGALS3 KLHL29 TYMP RIPK2 PRKCB CD163 CA2 SPHK1 QSOX1 CXCL1 PMP22 COL26A1 AKR1C1 FPR3 TCN1 GLO1 KLHL9 GRIN3B KBTBD7 DYRK1B NCAM1 NCEH1 PCYOX1 TKT KLHL12 CPQ OLR1 LAMB2 GPR160 GPR146 SIGLEC9 AGPAT2 BCR PPBP COL5A3 LIPA CD44 PGD APAF1 IL1R1 AKT3 TPCN1 NAAA LIPN CRISPLD2 IL15RA EPHX2 HSPG2 SLC7A5 PLK1 SCD SLC2A4 CTSB JAK3 TNFSF4 COL11A2 COL9A3 IL12RB1 SFTPD MGMT IGFBP2 PRKDC OPN3 MGST1 SULT1A1 DEFA3 CYBB CCND2 CD53 TLR2 MAP4K2 HLA-DPA1 FPR1 CX3CR1 P2RY12 ST3GAL1 OXTR HSD3B7 SIRPA TLR10 PGGT1B PRKD2 IL11RA SCGB3A2 S1PR4 CISD1 ALCAM BICD1 MPO SLC19A1 ACVRL1 PDCD4 EDN1 COL6A3 CCR7 ST3GAL3 ICAM1 CD2 COLQ TREM1 SIGLEC10 WNK2 PPIF PIK3C2B GFOD2 KMO DAPK3 CHRNB1 CD1B PLA2G2C KLHL5 IL6ST GPNMB PLAU ENC1 DST DYRK4 GRK5 ACKR3 CLU PPWD1 CDC42BPA PRCP ACP1 HSP90B1 ITGA9 STK39 CXCR1 LILRA2 PDE7A CSF1R ABCA1 CD1C MCOLN3 FBLN7 ATIC PCSK7 IFNAR1 CDK11A TESK2 SIAE CATSPER1 STK40 CDH1 CYP4F3 KCNE1 CACNA1I GZMK VCP CD101 ADA ALDH16A1 CLEC10A CYP24A1 GPR153 DGCR6 HIF1A IL33R CAPZA2 POR COL8A2 ADM GSTM3 SERPINF2 FFAR3 NCR1 SLC12A9 MAP2K5 SDC4 BCL2L2 NOTCH2 FAM20C SIGLEC7 FCGRT UGCG CARM1 ALDH5A1 IL6R CACNB4 FCGR1A CD8A FAM20A LDLR FGL2 HP GP9 ST6GAL1 ESAM CTSG ALDH1B1 CDK11B TBXAS1 CACNG6 CDCP1 DHODH TTL ITGB3 MFNG CYP26B1 MAN1B1 FBP1 FCRL6 LILRB1 HMGCR ATRN LGALS1 KLHL3 DPP4 FUCA1 CD177 TGFBR1 IGFALS MERTK GHRL CHADL CHI3L2 CD70 LRRK2 FKRP MAOB TUBB6 MYLK PAM BACE2 RIOK3 AHR PTPRF KDSR SCD5 FAM3B KLHL6 H6PD ENTPD1 IL1RAP SCARB1 TRPC6 NLRP3 SLC67A1 GSS EFNA5 ORM1 CST7 TNFSF10 RYK ADRB1 CD5 CCR2 P2RY13 ENGASE PRR4 MPI ENTPD6 GPD2 SLC4A1 CTSL BRD2 TWSG1 CSF3R ACP5 COL4A1 ACRBP STK17B CACNB3 SCPEP1 ICOS DDO YBX1 THBS2 CASP8 VIPR2 TRPV5 IL12RB2 CBR1 CCR4 IL7R SIK1 PNP TNFSF13B TUBA1C CD209 FAAH RETN RRM1 CHST2 CMKLR1 SLC22A31 UGT2B17 SELPLG S100A13 HABP4 QPCT BMP1 VCL NUCB1 CD300C RPS6KA5 SECTM1 HLA-DRA LRG1 SLC6A13 JAM3 LIPC PDE8B AURKC C5AR1 EPHX1 TAC4 CHST13 GLP1R PSMB5 PASK CHUK LTB4R PDGFC PRKCA KCNH8 CD52 NID1 C4A GPA33 PPP3CA PIK3CB CBR3 CAPN2 TLR1 ICOSLG CD82 CYP1B1 PKD2L1 FXYD2 AGA IGF2R PDCD1 HCAR2 LY96 IL23A CD14 FES NCOR2 PDGFA MUC16 AKR1C2 SERPINI1 HRAS RRM2B TLR3 KLKB1 TGM2 PLA2G7 PTGDR STAT1 SSR1 BCL2L1 MAP3K3 ADORA1 FGR LAMA5 BMP8A ITGA2B SCN3A PRNP MAPK14 FBN2 EIF2AK4 DBH CASP7 PGLYRP2 GCLC TNFRSF21 C4B BCL2A1 CKLF ERAP1 CAD RELT USP47 GLUL TXNDC12 XCL1 DHRS4 BCAM CD160 STK10 PRKCD ADH5 IGSF8 PTK2 AXL SLCO3A1 MARK3 MAK EFEMP2 BPHL GNS AEBP1 ENG PSMB7 CTSK PYGL S1PR5 ITPR1 BPI CNGA1 SLC9A3 TLR4 SERPINA1 PNOC CDC42 CEACAM8 CTNNB1 TPSD1 GPR25 FSTL3 CAPNS1 PCOLCE2 IL1RN CRELD2 KCNJ15 CHST8 PTGIR ITPR2 ISG15 TRPC3 PTGDS DUT MMP9 FCGR3B CES1 SIGLEC12 KIR2DL3 CSK TNFSF13 COL27A1 FNTB CASP2 PTGFR GPR84 HYAL3 TCN2 CD1D TNFRSF1A DHRS7 PSMG3 LOXL3 TBK1 CRIM1 GPBAR1 HPGD ADAM28 NEK6 GSN BTNL8 LAMB3 LTF EBPL GSTO2 SLAMF6 TK2 MMP1 SLK MAPKAPK5 CD151 PVR ICAM3 MAPK9 COL23A1 KBTBD2 LAP3 SMPD2 ATP1A4 GRM2 SLC22A15 HMOX1 DCLK2 NEK3 HLA-G CLCN1 CA13 CAMP ARSG SEMA4B SLC2A1 RPS6KA4 ALDH9A1 HLA-B NAGA MYO3B COL19A1 KLRC2 THBD CSNK1D CD36 ELOVL6 ACTN1 LPAR5 CHRNA2 NPC1 PTGS2 UBA6 INSR ICMT CALU NAT1 UPP1 AKR1B1 KLRD1 MAP3K6 IMPDH2 CDH13 GP5 SLC6A16 CYTL1 JUN

Column: DataSheet3.csv--Symbol
Genes (1639): DEFA4 LEPR ADAM10 NKTR GGT5 MUC4 CD300LF ELANE AXIN2 MRC2 CLEC4C GPR55 TPCN1 APOBEC3A TNFSF14 MLYCD CDC7 IL18BP LTBR PCSK6 ABCA1 SIAE HSP90AA1 GPR19 AKT1 SELL MAPK3 SLC6A6 LMTK2 SLC6A9 MAP3K3 PRG4 PRKCA ICMT CD8A DBH ENG CSK SLC6A8 KLHL21 CDCP1 TMED9 NR1H3 GYPB DHRS4 SLC9A3 IL21R SULT1A2 SERPINB9 FBLN7 CDC25B IL1RAP CYP4F12 CPT1A KLKB1 CD63 TTL SRD5A3 PTGDS ARSG BPI SNCA BCL2 IL7R LRP1 FGFR2 CACNG6 GFM2 NFKBIA IGFBP4 MRGPRE IL11RA SPP1 PROC IL15 CDK11A UGCG FPR3 LGALS9 IL18R1 CD300C SMPD2 NUAK2 C1QC MDM2 LIPH SLC1A3 CD96 CD1A PRKD2 TNFRSF9 SPARC MAPKAPK3 SFRP2 NR1D2 KCNH2 GP9 ALDH1B1 KIR3DL1 HLA-DOB REV3L TNFRSF25 RIPK1 P2RY12 VAMP2 SLC1A7 TNFAIP6 CD163 SIRT1 ULK1 APP LILRA2 GSTA4 PLK1 STK33 IL17RC MATK CD247 CACNA1E TSPO TMEM9B COMT HLA-DRB5 SCP2 HKDC1 MIF GNLY ENTPD6 IFNG WFIKKN1 TUFT1 SLC12A1 HDAC7 FOS RPN1 ADAMTS5 MYLK NCR3 IGF2R XCL2 IGFBP2 CTLA4 NAAA FGFRL1 YWHAG COCH KDSR ADAM28 GALC SRC S1PR4 CASP1 CD300LB GPR153 KLHL7 MAP4K5 NCEH1 NAGA CTSG LCN2 CHRNA2 SLC22A31 MBTPS1 BSG FKRP RPS6KB2 GPR84 PCSK7 RYK NLRP3 BTN3A3 KIR2DS4 CES4A ENC1 MVD DCLK2 CD164 TLR5 QSOX1 ITGB7 APEX1 INSL3 LAG3 ZP3 ACVR1 PDE7A ITGA5 JAM3 MTAP LTA4H ATG4B PPARG KCNK6 TLK1 HCAR3 PTGIR NEK1 CACNA1I ADRB2 TEK DYRK1B COL13A1 SLC22A1 ALDH16A1 CPQ HPSE CISD1 BLM GFOD2 GSTM4 PSMB10 MMP25 GRIK3 OPRL1 KBTBD7 CST7 PROS1 GPR25 ST3GAL4 HYAL3 BPHL LATS2 MSLN CPT2 ANGPT2 SYK FLT1 FSTL1 RSPO4 GP5 SLC5A6 RPS6KA1 ABAT CTNNB1 EPHB4 LRRK1 MGAM CA1 ME1 LTBP3 GP1BA SERPINE1 GPNMB JAK2 TWSG1 CPT1B CALM1 PLAUR KHK CNR1 SLC2A5 S1PR3 MCOLN1 BRPF3 CD59 CD47 RXRA ANG BRSK1 CBR3 ELOVL6 SERPINB10 CXCR5 NQO2 RIOK3 CLCN3 FCER1A PGD DNPEP CTSZ LRG1 HSPA1B SLC2A1 CDC42BPB ABCB4 FCER2 CRIM1 TRAP1 P2RY10 PPP3CA MAP2K5 CCR5 SLC4A1 TRPV5 PDE9A CAMP ENGASE GPX7 C1QTNF6 CD22 ALDH2 NAMPT SCN3A KCNB1 CRY2 ADAM12 ANPEP CD151 PSMB5 IFNAR2 BTN3A2 LDLR MANF MYO3B ITGA2B LILRB4 RPS6KA4 SMN2 P2RY14 PAM RNASE3 CELSR3 PRNP RECQL EPHA4 GPR160 ADRA2A ALDH8A1 TM2D1 CA13 PDE4D KLF5 PF4V1 TOP1MT GAS6 ALDH7A1 VIPR1 ILK IFNAR1 FAM20C ALDH3B1 POLB DRD4 MAPK9 CD5 KCNK13 TUBB1 TYMP TLR2 HSPA5 THBS2 RIOK2 OLFM4 GALNT2 KCNN4 CAMK2D KBTBD11 MMP1 C6orf120 MPL GABRD TRPC6 STIM2 CD1C OBSCN STK11 CD1B GYPE CLCN1 GSK3B NRG1 HTRA1 MATN2 COL19A1 C1QB GPM6A MERTK ST3GAL2 ITGAV GRK5 MAP3K2 TNFRSF10B FN1 CD83 MAP3K5 SLC19A1 KLRC1 SCD CD6 IGFALS CYP24A1 NCSTN NMT1 CCR2 GLP1R SLC7A8 VWF ERBB2 GPER1 MMEL1 CMKLR1 DDR1 AGPAT2 TGFA ABCB1 TNFRSF1A PIM3 SLC47A1 GSTK1 OSM VCL FPR2 TUBA1C OCLN TLR3 FSTL4 QDPR FURIN CASP3 PSEN1 BTLA IL2RG HLA-DRA CORIN TXNDC12 ALDH9A1 TFRC TEX101 MAP3K6 LAIR2 IL1R2 STK32C WEE1 BAMBI CRISPLD2 IVNS1ABP NT5E MCOLN3 SERPING1 PSMG3 STK38L GPA33 LILRB1 PPIF INSR TAPBPL HEBP1 ITGB2 OXTR ITIH2 FAAH DPYD NUCB2 FMO4 STK17B SLC22A4 PROK2 FCGR2C SFTPD SLC22A17 ITGB5 EPOR SLC27A1 GRIN3B MYLK4 PRKAB1 CCR1 PKN1 BTN3A1 CHIT1 CKLF CTSC CD209 SIGLEC12 COL4A1 PTPN2 AOAH C2 KCNE1 BACE2 GFPT1 COLQ ITGA9 PTK2 CDK10 WNK2 CD2 ASGR1 HSD17B11 S100A8 PDGFD CXCR6 CTSH LTBP2 BMP8A CYP2E1 ACTN4 ITGAX CDKN1A AMD1 AKR1C2 HNMT UPP1 PDCD4 ADAMTSL4 GALNT1 ST3GAL1 C1QA RNASE1 ITPR3 PPWD1 PCSK5 SERPINB2 SMAD3 DAPK2 HLA-A WNT7A BMP1 FKBP1A PTGER4 IL1R1 RIPK4 COL26A1 ANXA1 SMPD1 CD244 KLHL18 TRIB3 MBNL1 EFEMP2 ABCC5 SPINT1 FCGR1A CD37 ABCA2 POGLUT1 HPD ABCC3 BRD2 GNAS PARP2 KAT2B SLC40A1 CYP2U1 C4A SIRPB1 GZMM UPK3A EPHB3 CYB5R3 FCAR PIM2 C4BPB SLC12A3 KCNH3 CHI3L2 EGLN1 GHRL TGFBR1 GSTP1 LAMB2 LRRC4 KIR3DL2 RNPEP SCN9A BLK CDC42BPA TFF3 TOR2A COL17A1 CD3D CPA5 CCND2 PTK2B MAP4K1 NUCB1 UGT2B17 EPHB6 FARS2 EEF2 PXDN IL4 SLAMF1 PVR TRPM6 MAPK13 ITLN1 JAK3 RPS6KA2 CHST13 TUBA4A LPAR3 SENP7 FGR KLRC2 CHST8 CD248 VAMP1 UGGT1 PDGFRB MAPK14 CRTAP FCRL3 LAMB3 VIT KLHL6 C5 TPSD1 CYP4F22 IGF1R C5AR1 MARK4 CTBS ITGA1 PTGER2 SIGLEC11 SLC22A16 CSF2RB ADORA2B PTPRJ ALOX12 HLCS CASP7 SLC7A5 HMOX1 AOC1 KCNJ15 ENTPD1 COL11A2 MLKL LOXL3 PDGFC VIPR2 TNFRSF10C DKK3 DHFR SLC6A4 LAP3 CETP CXCL16 F12 FCRL5 SIK1 VEGFA KLHL9 SLC22A15 CCR3 SEMA4D ATP1B1 CPM HLA-DRB1 PLA2G4B ANTXR2 THBD ALOX15 GPR35 RLN2 P2RX7 IL1RN TESK2 SLC6A13 IMPA1 FAS HMGCR BICD1 ATP1A4 PTK7 UTS2B FFAR3 LPAR2 IFITM1 ITGA7 CYP2S1 ITGAL DHRS7 CSNK1G2 S100A9 TXN SERPINI1 PIGK FDFT1 DCK BTNL8 BMP2K GNPTG COL9A3 TNKS PDIA6 PRSS33 LSS IRAK3 BST1 CD82 VASH1 B4GALT1 BMP6 OVGP1 EIF2AK1 AOC2 KCNQ5 SLC2A4 ICOS TNFSF12 IL12RB2 TF PDCD1 GBA2 TPCN2 TGFBI CASP2 EPDR1 FLT4 SMPDL3A HDAC4 PDE8B PAOX S100A13 RTN4 SLK IL23A IL17RA PPIL3 IRAK2 SERPINF1 MUC16 H6PD PEPD LPL GSTO2 CD44 KLRB1 CCR6 CDH13 LRPAP1 LTA SLC12A7 IMPA2 GGCX OLR1 CALR MMP15 GYPC IK SLC22A5 FKBP11 HLA-DPA1 EGF LGMN ALOX5 F2RL1 TRPM7 LINGO2 FFAR2 FXYD2 GLUL IMPDH2 ACTN1 IL12RB1 BCL2A1 KDM4C SERPINE2 CTSE LILRA5 RAMP3 SCGB3A2 LNPEP FGFR4 CSNK1D IGFBP3 PSEN2 ORM1 SCARB1 APOBEC3G SAE1 SLC5A11 SQLE LGR4 ACVRL1 CAPN2 MGMT KLHL12 HTR3A CDK11B PRSS22 PNOC RASGRP3 FYN PLEK FBN2 ZAP70 CD52 STK38 S100A12 P4HTM GRN RGS12 ITGA2 PPOX LY96 BIRC2 ANXA2 TPMT ACACB ATRN LYZ LIG1 GPD2 NUAK1 ITIH4 ABCG1 CYP26B1 PLD1 LTB4R PLCG2 CXCR1 EIF2AK2 TNFRSF4 SCPEP1 TPBG MGLL MPO CTSD IL16 CELSR1 TBXAS1 CLK4 ATP7B PLOD1 MKNK1 DDO MAPKAPK2 MARK3 DHRS3 LAMA5 IL2RB TNFRSF13C PTP4A1 RHD SCGB1C1 PRKCE CYBB PRRT3 SEMA3C GALNS PIK3C2B SPON2 VMO1 GSTM1 ADH5 ATP2A3 CAMK1 TXNRD1 STYK1 SULT1A1 LTBP1 FGL2 DYRK4 LILRA6 PTGES JAG1 PAK2 ITGAM ITM2B PGLYRP1 BCL2L2 MAOB ESAM MAP4K2 CD55 NOD2 SPINT2 USP47 GSS ACP1 TNFSF4 PDK1 PIK3CA CD74 TREM1 SIDT2 NMB TG KLHL20 COL6A1 PIK3C2A CYP4F3 PDE8A DAGLB TLR9 PTGFR ABCA7 FCGR3B CD86 DHRS1 CD4 PLIN2 S1PR5 COL9A2 SLC6A16 S100B PLSCR1 HAGH NLGN2 GSTM2 GGPS1 FCGR2B APAF1 PDE5A IL17RB LDHB LRRK2 XCL1 PPIL1 MC1R NOTCH2 TPO RNASE2 MMP8 CASP9 MUC1 CD7 ALOX15B DERL1 SBK1 NTSR1 GZMK CXCL5 RIPK2 ALCAM APH1B PAK1 ACP6 CPAMD8 TGM1 COL8A2 LILRA1 MAP3K8 LAMA2 LGALS3 SIGLEC10 SPHK1 GNS HAPLN3 NRP1 HSD17B7 NMUR1 EMID1 STAT5B DPEP2 CYP1B1 KEAP1 COL18A1 PRF1 CDK13 SCNN1A STK39 EDAR SLCO3A1 BCR COL23A1 GRM2 CAMK1D FBP1 DHRS13 ADAM23 NPC1 CTSS PSMB7 ABCC1 KISS1R ULK3 MAN2B1 MASTL NR2F6 YBX1 EIF2AK4 P2RX1 NRXN1 GSTZ1 LILRB5 CAPZA2 PON2 CD48 ALPL MAPKAPK5 PRKG1 NFKB1 AKR1B1 FBLN5 SLC29A3 NUP62 IMPDH1 TPSAB1 DEFA3 TXK DRAXIN CACNB4 CXCL1 CHST11 NEK3 PLGLB1 NCOA3 CDK19 STAT1 TNFSF13B GZMH TNFRSF10D CD84 ACKR2 ITGAD GSN TYK2 HCAR2 CALM3 PARM1 C4BPA FGFBP2 PKD2 PGGT1B CACNA2D3 ECE1 CYP2D6 CBR1 CDA CHSY1 CAD PSMB9 GPX4 OXER1 ADA NOD1 PTGS2 ACP5 CATSPER1 ATG4C CHUK HCK KLHL3 CD101 PASK ST6GAL1 MPI CD72 CELA1 ITK KCNMA1 OPN1SW LACTB NR3C1 ABCA13 EPAS1 MAP3K11 OPN3 CES1 STK10 PODN FUCA1 CTSB KIR2DL1 CD81 ADAM17 CDH2 SSR1 CTSL DHRS9 CARM1 CD79B HLA-DPB1 EGLN2 LMTK3 CD79A PSAP TIMP2 GCLC PLBD1 KIR2DL4 RBBP9 CSNK1E PTPRB GPR68 NOTCH4 AHR PLXNC1 ICAM2 SUMF1 TRPV2 SLC12A6 TAC4 PPBP CD14 RETN ALOX5AP ODC1 KYNU PRKCD KCNK17 PHKG1 DSTYK VSIG2 VCAN THBS3 CLU ORM2 CXCR4 TXNRD2 TLR1 ALDH5A1 CDK12 CRTAM IL4R CD177 KL IL18RAP HRAS TKT MMP24 ISG15 AZU1 NPTX2 ST14 CEACAM6 AEBP1 RNASET2 THRA KDM1B FOLR2 COL27A1 PTGFRN F5 KLHL5 PDE4B CD274 TUBB6 KLRD1 ITGA3 PYGL CD1E CD1D PDGFB UBA6 CRISP3 LPAR6 SRGN GSR ITGB3 GSTM5 TBXA2R OLFML2B BRD3 EDEM2 PRCP PDE1B DUT SIRPA GREM2 TGM2 IFIT1 KLHL36 GRIK4 KBTBD2 TRPM4 PTH2R MAK CPXM1 THBS1 SCN5A ERAP1 AMPD3 MGST3 SULT1B1 FAM3B F2RL3 SHISA2 PGLYRP2 PLA2G4A MINK1 PRKCQ BST2 PIK3IP1 PCYOX1L PRKDC CD226 SLC67A1 CDKL1 PTPRC SGSH CAPN1 ATRAID CSF1R PZP CX3CR1 IFNGR1 LTF HDGF ADORA1 IGSF8 NAT1 BCAT1 TDP1 CBLN3 THNSL2 LMNA ABCC4 FKBP8 ADM COL24A1 CYB5D2 ICAM3 LYG1 CCR8 SAMD1 CD38 MADCAM1 FER LAMP3 RNASE6 TUBB MMP17 PPT1 DUSP3 CHST2 CD68 PRKCB SNAP29 SLC44A1 FES ADAMTS17 DNAJB11 VDR SERPINB8 CD320 ACRBP LPAR5 CD160 RRM2B LIMK1 ADAM8 GLO1 ABHD12 CAT SIGLEC7 HDAC1 CTSW SLPI HDC AXL CEACAM3 LGR6 LPAR1 PNP F11R PF4 LILRA4 PLTP CFD FCN1 XYLT1 CA6 TLN1 ICAM1 SGK1 TLR6 CD36 NEK6 GAA GPBAR1 TCN1 BACE1 ULK4 DGAT1 VSTM1 SULT2B1 CA4 IL32 FZD3 LGALS1 CLEC3B CSF1 LY75 P2RY13 FCGRT ACKR3 TGFBR3 GPR141 F13A1 TNFRSF18 SLCO4C1 PDCD1LG2 MPZL3 TGM3 FPR1 KCNH8 SLC29A1 CRISP2 ITPR1 GPR146 HABP4 KMO LOXL2 SIGLEC5 GZMB CHRNB1 IL6R SOAT1 CLSTN1 MFGE8 DAPK1 ATP1B3 DNASE1L3 PLAU STAT3 NID1 NOTCH1 PPIE PCSK1N HIF1A ASIP TNFSF10 CREG1 SLAMF6 ARNT QPCT DPEP3 LMCD1 CHST7 GFM1 ST3GAL3 CEACAM8 MFNG DGCR6 TCN2 TGFB3 FFAR4 SDC4 PDE4A NDFIP1 FCRLA TLR4 IFNGR2 POR FCGR2A CHADL CRELD2 PTGDR IGFBP7 CASP8 CXCL6 FOLR3 PTGS1 PIP5K1C SRPK2 PLD2 CACNB3 PDE2A LIMK2 RXFP2 IGSF11 VCP ARSA EPHA1 EDN1 AURKC LIPA PCYOX1 SERPINF2 SLC6A12 ADRB1 TNFRSF13B LAMC1 CLEC11A EPHX1 SELPLG EXTL2 DHRS12 CR1 AKR1C1 TUBA1A MAP2K3 VKORC1L1 RYR1 FPGS CTSA SLC12A9 IL6ST PTPRN PDGFA SLC7A7 GPR65 TNFAIP2 PTPN12 CAPNS1 ABCG2 CD8B NBL1 PIGT CST3 TNFRSF1B COL10A1 HSD3B7 HLA-G AMY2B PI16 ITPR2 IL33R C3AR1 SEMG1 LTBP4 POMC EBPL LEFTY1 OAS1 IL15RA STK40 PKD2L1 CNGA1 CHI3L1 CAMKK2 MCOLN2 PTPN7 ATIC BMPR2 GSTO1 SERPINB1 EFNA5 CNTNAP3 CALU TLR10 NEGR1 PARP4 VAMP8 TRPM2 DAPK3 TEC C3 MME PIM1 FMO5 CCND3 CLEC10A PIK3R1 COL6A2 IL10RA PLAA TGFBR2 SCD5 SENP6 ADK LY86 ENPP2 STK24 RAMP1 QSOX2 PRKG2 STX1A PRKD3 BMP2 HRH4 SCGB3A1 LIPN KSR1 EMILIN2 RPS6KA5 SLAMF8 TM4SF1 MKNK2 TNK2 PI3 PRKCH ITGA4 RELT MGST1 SPOCK2 P2RX4 SECTM1 CD300E KCNA3 DST MMP9 SIGMAR1 PKN3 NENF ALDH1A1 PRKCZ HLA-C SEMA3A HSPH1 NELL2 CD93 TNFRSF21 GRK4 CA8 MGST2 CDH1 CTSK SLC18A1 ENPP3 TPP1 FKBP9 C4B DPP4 CYP4V2 FCRL6 CA2 COL5A3 KLHL29 CCRL2 CD200R1 SEMA4B AGER LGALS3BP PPID XBP1 SNAP23 COL6A3 CD300A LMTK1 AGA CD58 CD302 CXCR2 PHOSPHO1 MSR1 EPHB2 KLHL35 NCR1 GLB1 CD33 EPHX2 IL1B CDK5R1 FNTB CR2 CD9 MMRN1 SPINK2 NR2C2 TUBB2A TSPEAR HSPG2 PMP22 GPX3 PRSS3 TNFSF8 NCAM1 METAP2 CCR7 CD300LD PLA2G7 PLA2G2C ADHFE1 LIPC FSTL3 TNIK SELP MCL1 FKBP15 MAPK8 ANGPT1 KCNJ2 SERPINB6 PTPN13 AKT2 LILRB2 GGH NCOR2 LRRN3 KIR2DL3 PCOLCE2 IL10RB CCR4 KEL ICOSLG CD53 PARP1 BCAM FCGR3A FST PRKCSH TNFSF13 TNFRSF11A STAT6 PTAFR ADAMTS1 SERPINA1 CTSF VIM PINK1 AZIN1 GABBR1 SGK3 TRPC3 UGT2B11 LRRN1 EPHB1 CD40 PRR4 MAP3K1 CD70 AQP1 DCPS AKR1C3 HSP90B1 STK32B MAN1B1 HLA-B PTPRF TBK1 PIK3CB SDC2 CYP27A1 TFPI TMEM123 LGALS8 GZMA HP JUN TNXB ACP2 TNFRSF8 CDC42 RRM1 SIGLEC9 C1RL UTS2 F2R RIPK3 CCDC3 IDO1 ESR2 CYTL1 AKT3 CEACAM1 IL2RA BCL2L1 TK2 HPGD DHODH SIRPG GSTM3 FAM20A GPR162 CYP21A2 ANKK1 STK3 SRPK1 CPA3 LAIR1 RORC CSF3R
